Paper: PMC12644779
Gene lists read by software from the paper's tables and supplementary files (Rummagene). Names were converted to human gene symbols, whatever the organism studied; row order is not kept.

Column: 41467_2025_65309_MOESM4_ESM.xlsx-Suppl_T7-Supplementary_Data_2_SMC1A-regulated_genes; 41467_2025_65309_MOESM6_ESM.xlsx-Figure8F-Aggregated_expression_levels_after_z-transformation_of_all_277_SMC1A-regulated_genes_in_female_and_male_SLE_monocytes
Genes (277): REL, CXCL2, ACSL1, PDE4DIP, DUSP5, DTX3L, FAS, SP110, SLAMF7, AGPAT4, SOCS1, SCARF1, PSMB9, MYD88, GTF2B, RIPK1, MEFV, CCL7, TNFSF9, SGPP2, TANK, CCR5, PMAIP1, USP15, GK, CPEB2, IRGQ, IRF4, BANP, BATF3, SLC31A2, SESN2, JAK2, VILL, LYN, MFSD2A, ATP2B1, IFIT1, RBM17, CLEC12A, P2RX7, TAGAP, COXFA4L3, LCOR, ETS2, DAPK1, LAMB3, ADPRH, RBM47, TRIM25, SERPINB9, B2M, EIF1B, IL1R1, DMXL2, YRDC, CASP7, BTG1, N4BP2L1, FNIP2, ABTB2, PRDM8, MED13, MMP25, IL15RA, RIPK2, BCL2A1, SOD2, FUT4, SIK1, GRAMD1A, SLC39A8, ID2, PLAUR, RDX, PPP4R2, TP53INP1, OTUD1, PFKFB3, MAP3K8, IER3, SERPINB1, INHBA, PPP1R15A, CCRL2, GPR141, ARL8B, PHF1, CD80, NMI, BRCA2, ST3GAL1, ZNRF2, FNDC3B, PELI1, SP100, DRAM1, KCNJ2, IFIT5, PTPN1, XRN1, TREML4, SNN, IL6, PBX4, FOSL2, CD274, EREG, UBE2B, GBP1, ICAM1, NFKB1, OXSR1, NEDD9, CLK1, CASP4, HCK, UBE2J1, FSD1L, CYLD, NAB1, SIK3, SLC9A8, UGCG, CSTA, IRF1, ZC3H12A, TMEM106A, RCAN1, TRIM26, PEDS1, HIF1A, GBP4, IRAK2, ENGASE, TRAF3IP2, P2RX4, TREM1, TAPBP, CRYM, ATF3, ZFP36, ZC3HAV1, CD48, SPATC1, CASP5, IL36RN, ITGB8, SAT1, SERPINA1, RNF145, HS3ST3B1, RNF19B, CCL8, SNAI1, ARRDC3, ADAM19, PSMB8, YPEL2, MSC, GBP5, PPP1R15B, STX11, IFT74, STRN3, IL1B, TNIP1, PDE4A, PLAGL2, HIVEP1, ZBTB17, IL1A, PRKCH, IL7R, SH2B2, UBE2D3, DUSP1, NLRC5, KYNU, RASGRP1, STAT1, PARP9, ARID5B, CD82, IRF2, RHOQ, ZFX, B4GALT5, GRINA, SIGLEC10, CHI3L2, QRICH2, DYRK3, ZC3H12C, HPN, IFIT2, TNFAIP2, KCNA3, SLCO3A1, IFIT3, TTYH2, UBTD2, PTGER4, RYBP, PLD1, MED15, KCNE1, CYTH1, CXCL1, DDX59, DNAJC3, DCUN1D3, KMO, OASL, SLC43A2, GBP3, EPM2AIP1, ADA, RABGEF1, USP18, PSTPIP2, HMGA2, RFTN1, PIK3AP1, ACOT9, CXCL3, ATP13A3, NLRP3, KLF6, PDE8A, G0S2, CD44, TOR1B, NIPAL4, ZNFX1, PLEKHF2, CCDC82, SP140L, ADM, CSGALNACT1, HES1, PDPN, HLA-E, PRDM1, PML, EDEM1, BHLHE40, CHST2, NFKBIZ, HIVEP2, NR3C1, PANX1, IL2RA, ATF7IP, MTF1, N4BP1, PTGS2, SNX10, PLAGL1, CARD16, MANBA, PNRC1, RAB20, FYN, DUSP10, NR4A3, NFE2L2, TBK1, HK2, TNFAIP3, MYO1B, OSGIN2, SLFN5, NT5C2, ZBTB10, TP53INP2, RAPGEF2

Column: 41467_2025_65309_MOESM6_ESM.xlsx-FigureS5-Unnamed_7; 41467_2025_65309_MOESM6_ESM.xlsx-FigureS5-Unnamed_14
Genes (2140): CCL20, PPM1N, SIK3, TNFRSF11A, SLC45A4, TFB2M, TRIM26, RHOBTB1, RIPK2, SP140, HLA-DMB, PAQR4, SLC41A1, LPAR6, PTX3, NOL4L, MARVELD1, TFAP4, MAPK11, MYC, CLN6, ZNF16, SDHAF3, JRK, NCAM1, NFKBIA, COL4A2, FAM177A1, C1QTNF1, TIGD5, RPUSD2, ZNF485, PALB2, CCL7, A2M, CARD14, ERO1B, C1orf21, STAT4, SIGLEC16, GIMAP5, TK2, TARBP1, TMEM54, HS3ST2, PRKAG2, CALM2, PLAU, CH25H, TRIM38, IFIH1, POLR3E, CLK1, APOC1, FFAR2, PTGS2, EPOR, C5AR2, SLC37A2, ADAMTS14, IRAK2, CELF1, ABHD2, MSANTD3, VCAN, NEURL3, NPLOC4, PRKCH, TRIAP1, TRIM47, MACROD1, TOP1MT, TIGD2, ZNRF2, LTB4R, LMNB1, AZIN1, CLDN7, MRPS26, ZNF277, DBP, P2RX7, SNX5, GTPBP4, TMEM53, PRKCA, PLEC, DEPTOR, GP1BA, ZNF132, CCRL2, PTPN1, C2CD4B, CXCL10, BIRC2, PRR16, ALDH3A2, DUSP5, CFAP70, CLIC4, LRRK2, ST6GALNAC2, TAGAP, GAS2L3, APOBEC3G, MRPL3, FUT4, NFXL1, STK17A, WARS1, EEF2K, REC8, EBI3, PRPF3, GPBP1, SLC38A5, FNDC10, AXL, SPATC1, SRPRB, LAMP5, STMN1, ZBTB14, CCL22, TXNRD3, MFNG, ZNF74, COL23A1, LILRB4, LAMB1, CCL1, PSTPIP2, MYO10, VILL, TCF7L1, RBM23, EEPD1, ADAM19, KCNK5, NT5DC4, RGS1, TNFSF13, LY75, DUS2, ADTRP, COLEC12, HDHD5, FANCA, P2RY11, LITAF, RASSF7, LYRM4, ACY1, CMTM3, PKN3, DNAAF1, RAB11FIP1, TRIM5, TMEM150A, SLC18A1, MAPK1IP1L, TRADD, SCAPER, PEMT, ZNF331, SIGLEC1, BBC3, BTN3A1, STRN3, OAZ2, SPATA12, MT1F, NRGN, OPTN, PSME1, NFKBIZ, KIF1B, NFKBID, UBTD2, SLC2A6, TMEM150B, TACC3, STAT3, C1RL, PLD1, MRPS24, AMPD3, ID3, PXMP4, BCL7A, RTCB, POLR1B, MELK, FCN1, CNRIP1, DAPP1, HLTF, GBP2, TLR6, IL11RA, SINHCAF, NDP, RAP2C, KLHDC7B, CD44, RGS19, PHLDA3, OTUB2, IRF9, LDLRAD4, ATP6V0E2, PDLIM2, SYNPO2, ENC1, BTN2A1, TRIM69, PYCARD, ANO5, SORT1, TCEAL9, C1orf162, GCC2, AGK, RYR1, TMEM106A, NFKB1, OAS1, JUP, C17orf67, EFNA1, SOX5, NPRL2, APBB2, CKAP4, FABP3, EHD1, PANX1, GCAT, HINT2, STOM, FANCE, KCND1, RSF1, APOO, CIPC, DOT1L, FAM50B, SLC39A8, MGAT4A, ZFP36L2, CLN8, SESN2, JAK2, THAP2, ALKBH2, ITGB7, VENTX, LSM11, SLC22A23, MLPH, MRM2, STIMATE, EIF4A1, CCR2, NTN1, HAPLN3, PARP16, ING3, UGP2, MRPS34, HES1, PATL2, TMEM37, NKX3-1, ACTN1, SPNS2, OSER1, CASP10, CDKN2B, CRABP1, MTRES1, MAP3K20, CDK14, HESX1, ASS1, FXN, GPR183, MAP3K14, PDGFRL, PANX2, APOL1, LYSMD2, LRP3, CAMKK1, MUC1, PELI1, GPR31, GK, PNPO, ARNT2, PTGIR, H2BC21, CEBPA, PIK3CG, REM1, SRSF12, PTPRU, ADA, PSEN1, FOXRED2, E2F7, TJP2, MIF4GD, UPB1, ROBO1, ADPGK, TNF, KLF16, LPCAT4, AGRN, TAPBP, BRI3BP, PLD6, STK39, KCNMB4, GPRC5A, PSMA4, IDO1, SPN, ALK, PAICS, CORO1A, IL1R1, PI3, PDE4DIP, MOV10, ARMCX1, TSPAN32, NRG1, ISOC2, GPATCH11, KHK, ZNF584, CPLANE1, GALM, ABHD14A, PIM3, CKLF, ARHGAP4, DPH2, LTBP3, AKT1S1, CD52, FDXACB1, STX11, NME4, ABCC1, CDT1, OGFRL1, FZD7, GPNMB, RSRC2, PPAN, TP53INP1, AK4, PVR, GRIPAP1, L3MBTL4, CTTNBP2, ATF5, TMEM120B, MT1H, SAP30BP, GMPR, SDC4, NHSL2, OSGEPL1, ENAH, CASKIN2, H4C8, SLCO2B1, IL1A, LRRC8B, PEAK3, LRRFIP2, SLAMF1, RBBP6, PDGFB, SCAMP5, MT1G, AOAH, ATP8B2, NOCT, FMN1, LY6G5B, PPP1R15A, CLEC4E, RELB, SCAI, LAT2, TFEC, MT2A, STARD5, PYGO2, AMPD2, MINDY3, DPEP3, EIF1B, TMEM237, TSEN2, SP100, CD300LB, PSME2, ITGAV, ZGLP1, VEGFA, ADPRM, SACK1G, CAT, MAZ, GATM, ZNF467, ZFP3, ZNF618, MYCL, GBP4, ZMYND10, PPM1K, USP13, LGR4, IL10RA, TTYH2, LZTS3, IFIT5, CHST2, RPGR, IRAK3, LIPA, OAS3, IMPA2, ZC3HAV1, FRMD7, IRF2BPL, HELB, CHPF, ORAI3, COL1A1, BRCA2, CLEC4D, PPT1, IER3, ZBTB20, CHI3L2, ZBP1, ABLIM3, ATP6V0D2, CSF2RB, B4GALT1, ITGAE, THBS2, CFB, OTOF, ST6GALNAC6, YPEL2, LGALS2, TMEM268, SLC24A3, NID2, GCH1, KYAT1, DUSP8, HEY1, LAMP3, PDE4B, LRRC25, GTF2B, PM20D2, RCAN1, KCNK13, CACNA2D3, SNN, HIVEP1, RNF213, CNTLN, ARL5B, PSD3, NXF3, IFIT2, SLC7A11, GCNT4, NLRP12, NOP2, IFNL1, CD101, GNG7, ENDOD1, RNF166, PGPEP1, PARP9, LAMB3, GOT2, ENPP4, CBFA2T3, NIBAN1, TXLNB, FHOD1, GPAM, NME1, ECM1, ZNF354C, MCAT, PLEKHM3, SH3TC1, LILRA2, RBFA, CDPF1, ME3, ASTL, DUSP23, ELOVL7, GRAMD1A, MVP, PNPT1, ITGA9, PLEKHA7, LIMK2, ERCC1, CIROZ, ZNF740, C1R, ZC3H12C, PFKFB2, PHF13, CEP85, GBP1, S100B, EREG, RRAD, EOGT, RANBP3L, NIPAL4, NCR3LG1, ATP2B1, PARP12, GSDMD, TLE1, OTUD1, CMTR1, NAB1, RFLNB, LTA, C1orf122, ARL8B, ABTB3, MT1E, IER2, MYH11, RXRA, TSPYL5, TGFA, BATF, CASZ1, ARL13B, CACNA1A, FAS, MGAM, NDUFAF8, CLEC11A, TGFBI, C11orf86, TREM1, SH2D3C, GCA, PI4K2B, RAB13, ASAP1, PRKACB, USP11, CD22, TMEM223, SEMA4C, MLEC, RIPK1, BHLHE22, PCED1B, ZNF395, PSMB9, ABL2, DEPP1, ERN1, ZSWIM7, CNR2, FGD4, TTC39A, DNMT3A, CGAS, PRAM1, OGG1, HLA-C, KCNJ5, ANKRD33B, ACSL1, TMEM63B, GOLGA4, ITIH3, H3-3B, CDCP1, UAP1L1, APOL6, KL, TSC22D1, PPM1M, TMEM273, PPARGC1B, PCYOX1, PRX, SLC7A6, RUNX2, CEMIP, P2RX1, DAPK1, ANKRD10, SOX12, PFKFB3, RBMXL1, P2RY2, ZNF248, CDK2, SLC26A2, SPATA13, APOBEC3H, A4GALT, APBB1IP, FSCN1, OSBPL9, PLK3, ZFP69, ZBTB17, GGT5, CAMK1D, RASGEF1B, ICAM1, NKAPL, HCAR2, TMEM129, IFIT1, USP15, VEGFB, AMZ1, ISG15, KCNE3, TMEM140, FSD1L, RELT, C12orf76, KBTBD7, CD4, CBLN3, CCDC82, CDK1, NXN, ZNF219, NADK, HIVEP2, GSPT2, ZBTB21, MCTP1, PALLD, PTGER4, MARCHF3, NDST2, PLCB4, CALHM6, RAB33A, ABCA6, MECR, MREG, ANKMY1, DEF6, PTGES, BYSL, BCL6, SLC2A8, C1orf54, PDE6H, PATL1, MRPL24, SLC45A3, TMEM86A, RASGRP2, TESC, IFIT3, TBC1D10C, MADD, TMEM123, GPD1L, SLC17A9, UNK, PLCD3, ANKRD29, HS3ST3B1, ZNF620, WHR1, PPP3CC, RAB20, TCF4, HSH2D, PDZD7, ARAP2, TOMM40, OTOA, MEI1, FCRLB, AHNAK, SAMSN1, LAP3, DENND11, HDDC3, LCLAT1, INHBA, RNASE6, NOXA1, DTX3L, MRPS17, SRI, STOML1, ZNF366, SLC22A5, NUB1, GPATCH4, SMCO2, SELENOM, DIPK2A, NECAB3, ARMC7, TRAF3IP2, APBA3, TTLL4, RCCD1, PRC1, AGTRAP, TRAF2, TNIP1, CD9, HSD11B1, ACP5, MYH10, CELSR1, TMEM170B, ARMC6, NEU4, ANAPC15, TNK2, RND1, CALCOCO2, PLAC8, FAM78A, CCDC78, MAP1LC3A, ABCB5, VWF, PPP1R26, ZFP36, AKAP7, DBF4B, ANKRD1, CEP135, DUSP28, SRD5A3, DHRS3, FAP, NPDC1, PMFBP1, GZF1, TMC6, HPCAL1, MS4A4A, CSRP2, MRS2, WDR3, SLC9A8, STX10, UBE2B, PIGA, HIVEP3, TMEM250, NR4A3, IL1B, LIMA1, ELMO2, TFCP2L1, DCTPP1, PARP10, PWWP2B, ST14, BTG3, IFITM3, NFKBIE, TXN, AP1S3, GADD45G, CXCL11, CASP7, NXT2, FYN, ARHGAP18, PHLDB1, OPRL1, RAPGEF2, ORM1, SEMA3C, ABCE1, C1orf74, FNDC3B, SMAD6, ISG20, C1orf115, GPR132, EVI2B, PIWIL4, KNOP1, BTG2, AP2A2, ARHGEF10L, ST3GAL2, RBM43, CCDC106, LDLR, TNFAIP3, TAP1, UPK3B, CSF3, TANK, TSPO, HS3ST1, P2RX4, BRICD5, GTF3A, FADD, CXCL9, COA7, CASP4, SAT1, ZNF589, ANO9, ZC3H12A, ARL11, RND3, GABRR2, KCNQ1, DENND5A, SLAMF7, NLRP3, EPS8, CLBA1, C21orf58, HPN, PDIK1L, H1-0, EIF4EBP1, IDO2, BLZF1, CKB, CD82, ERICH1, M1AP, ETS2, MBLAC2, CD300A, SAC3D1, TNFAIP8, UQCC5, JAG1, TNFRSF18, SAMTOR, MASTL, TDO2, TRANK1, CD163L1, RCN1, GIMAP1, TMEM8B, IFNB1, RHCG, SELENOK, RPP25, CD38, CD274, ADAM11, SLC46A1, RGL1, WDR12, DYRK2, INAFM2, H2AC6, HDX, VCL, ANXA9, CDK17, XAF1, PLCB2, RGS18, CNP, AVPI1, TIPARP, MRC2, H2BC12, HENMT1, RILPL2, GRAMD1B, C3, HMGCS1, ZNF519, PRF1, AGPAT4, CSTA, GTPBP2, TRIM32, RBP7, DHRS9, PRUNE2, SIGLEC10, MIA3, PDSS1, ZKSCAN4, PLEKHF1, TMEM87B, S100Z, RARA, GPR82, HELZ2, RNF227, SH3BGRL3, SLC2A5, PYGL, PLA2G15, CALHM2, APRT, AKT3, EARS2, NISCH, CYLD, GFOD1, SH2D3A, DESI1, CDK2AP1, RASSF8, NUP210, SLC19A1, SSBP4, PTGFRN, SPTBN1, TLK2, GPR84, AMDHD1, DDIT4, XRN1, DDX59, CCND1, MCOLN2, MRTO4, OSR2, PDCD1LG2, MGST1, PIK3IP1, NCEH1, NAMPT, SDC3, KCNE5, CCDC157, HEG1, MX2, TNFSF13B, SPAG8, APCDD1, ATP2B4, PLAGL2, SLC41A2, TEF, VNN2, IL15RA, PON2, CD36, ZNF32, SLC9B2, ADGRE5, ATP6AP2, PEX11G, ITGA1, BMERB1, RNASE1, DYNLRB1, CCNL1, HAL, RICTOR, HCST, SKI, NFKBIB, SLC6A7, RFFL, PRKCE, RSPH9, TLR2, F3, CCDC112, NFKB2, IL27RA, FAHD1, SORL1, KLF1, N4BP1, DYNLT1, URGCP, DTX2, TPM2, TICAM1, FES, RHOBTB2, LRRCC1, CRACD, TYMP, CHML, HERC5, DDX60, SCUBE2, TSPAN33, SMAD1, CCM2L, CRIP1, CDK18, NAF1, TNIK, EID3, REL, TADA1, MEFV, ZFHX2, SHROOM1, FNIP2, PPM1L, SRGN, TMEM243, MDGA1, IL1RN, CDKN2A, SLC7A5, PDK4, MYO1G, METAP1D, TMEM177, SLC48A1, RFX5, TSPYL2, ALS2CL, SGMS2, TRIM50, PTPN22, IL18, SMG9, CEP41, STAT2, ZNF768, ABI3, WDCP, POLR1C, SELENOP, HCAR3, ANKLE1, CGN, SERINC2, GCNT1, ATOX1, LYN, ITGAM, GDE1, LXN, GPC2, TEX2, STAT1, ABCC5, MTF1, NSUN3, TIMM21, EPHB6, ZNF48, SRGAP2B, EBLN2, H2BC5, UNG, CXCR5, CARD9, CEACAM19, GUF1, JDP2, TBK1, UBE2L6, ALPK1, CDC42EP2, DPEP2, SNAI1, PLPPR3, P2RY1, ITGB5, ATP6V1H, SCN1B, PMP22, TMT1A, EAF1, CASP5, GNPDA1, PLAGL1, KCTD14, ST3GAL4, DNPH1, ADAD2, PPP1R16B, CHSY1, DNAJC3, GRPEL2, CLEC5A, AKAP1, IGSF3, ARSB, MAGI3, TNFSF12, GPR34, METTL1, SEMA4A, TMCC3, TMIGD3, TNIP3, MCEMP1, ZNF267, P2RY13, EDN1, NLRC5, GDF15, ARRDC2, MCL1, SRD5A1, ZNF697, THRA, WBP4, ATF3, ZNF583, TNIP2, KMO, PLPP7, CMTM4, ADGRE1, GADD45B, TRIT1, TMEM192, IRF1, BANP, SPECC1, TNS1, LRP12, SYNGR3, PHIP, RNF141, TRAPPC2B, ARHGEF11, CRIM1, DRAM1, IGFN1, ETV7, BPGM, PLA1A, PML, RBM17, CFLAR, MAPK13, ADAT2, CDC42EP1, SPATS2L, SCCPDH, GPR141, ACVR2A, DAB2, STARD4, IL7, NAPA, MT1A, CHPT1, PPP1R14B, APBA2, CHCHD10, RAB4A, RUFY3, NFE2L3, DVL3, ACO1, HMBS, UBE2D3, L3HYPDH, PDPN, PPP4R2, ABCA2, FAM53B, CSF1, PMAIP1, NHP2, DZIP1L, VRK2, ENTHD1, VASH1, RNF144B, SLCO5A1, CD83, ZNF57, RAP2A, ACSL5, WBP2, NMI, NHLRC1, SSTR2, TUBB2A, ABCA5, PLEKHF2, IL4I1, BMP6, BNC2, MED13, PLEKHA4, RDX, CPEB2, PHOSPHO1, PTPRF, F13A1, SMO, PFAS, YRDC, ZBTB10, CRISPLD2, TP53BP2, CLSPN, XBP1, TRAFD1, DIP2B, LGALS3BP, PRDM8, CD80, MS4A6E, DNAJA1, IFI35, CASP1, LEP, ACOD1, FAM8A1, PTPRO, MYO1B, BATF3, BHLHE41, SEMA4D, KCNE1, SLC36A4, CBR3, CNKSR3, SCLT1, ADAMDEC1, IL32, ADPRH, XXYLT1, BTN3A2, ADM, UBE2E1, LRRC4, CITED2, PHF1, GADD45A, FABP5, GGT1, KCNAB2, FAM156B, APOL3, LMNB2, KCNMB1, AQP9, BAALC, TRA2A, EIF2AK2, COQ10B, MBP, ZC3H3, NPM3, CD180, IL7R, DDAH2, BIRC3, CALD1, TEX14, ZNF704, TPCN1, RNF19B, BEND3, GMEB2, CXCL1, GDPGP1, PALD1, CA2, MB21D2, ZNFX1, LCOR, DOCK4, DNAJB5, CXCL5, ENPP2, LBH, BACH1, PLA2G4B, ASGR1, ANKLE2, PGAM5, PRR5L, HDAC9, LHFPL6, CSGALNACT1, RASSF1, LRP5, RBM47, RAPH1, HLA-F, SURF6, NR4A1, AIM2, RASSF2, MXI1, CCR7, B3GNT8, PHF23, HK2, RBCK1, KCNA3, ZCCHC2, HERC6, ATIC, THBD, PRDX2, EIF1, CDCA7L, TMEM88, KANK1, MANBAL, ITGA6, PPP1R15B, SULF2, DCHS1, ARL4C, MERTK, ITIH1, RTP4, PLA2G4C, DUSP10, PDK2, HTRA1, PNRC2, GCLC, LGMN, E2F2, ZMAT3, VSIG4, RELA, EXOSC5, C3AR1, PTCHD4, OTULINL, TRUB2, STAB1, CYTH1, ARID5B, HYI, ERCC2, LILRB5, COTL1, SOCS3, CYBA, RIGI, TNNI2, IGIP, NBN, HSBP1L1, ITPRIP, DYRK3, ULK3, ZNF33B, ZMYND19, CIRSR, OSM, MARS2, MMP14, KANSL1L, TRPC4AP, ADK, CD302, DOK2, EDNRB, RTL10, CD300E, PEAK1, RCBTB2, CUL1, CEBPE, TRIP10, EXOSC9, SLC46A2, CASP3, ZNF652, EXOC3L4, TMTC2, PLBD1, IFITM1, RYBP, IER5L, TTLL1, SLC12A2, SRC, GAL3ST4, OAS2, TRPM4, EPAS1, TBC1D30, ASGR2, UXS1, MET, CYB5R2, CHST13, BEST4, POLR1E, NCOA7, TMEM62, GEMIN6, MANBA, SH2B2, TCHH, NUDT19, ZNF232, EZH2, ZNF850, LTA4H, RASAL1, TIMM13, LIMD2, IL17C, NDRG2, KCNJ2, GPR157, LRRC32, IL16, ITGA4, BTBD19, DMXL2, RARG, CRACR2B, LSS, BHLHE40, C15orf61, TRIM22, NDRG1, ACOT11, RAB42, SLC25A15, FCMR, CARNMT1, ZNF462, NT5C3A, CLEC4G, ARID4B, AHCY, PAQR5, SESN3, PLA2G12A, TRIM65, MSC, S1PR2, CCL8, FBXO41, XKR8, PLSCR1, ARFGAP3, ID2, PRELID3A, UBE2Z, BAIAP2, PXYLP1, XYLB, NCF1, SHFL, MMP7, VANGL1, MTA3, IRF4, SMAD7, TRAM2, GFRA2, SMCHD1, SERPING1, TCHP, IL6, NME8, H1-2, ETV3, FITM2, LPAR5, NEXN, NKD1, LUM, STK26, LAX1, ABHD17C, BAZ1A, NINJ2, BLVRA, HNRNPC, TWNK, CDC42EP5, OLFML3, IL27, IL2RA, MBOAT1, PGAP1, JADE2, MYO7A, PNPLA1, JAK3, FOSL2, TIMM44, TLR8, FMR1, JUN, SOWAHD, DHFR, MT1X, MYADM, NT5DC2, OLR1, TNFAIP6, OLFM1, CSRNP1, IL24, KCTD12, IGSF8, STING1, SH3RF1, RASGRP4, STXBP1, DDO, RGS16, CCR5, HSD3B7, PSMA6, H2BC4, TMEM91, PLA2G6, DDI2, IVD, MRTFB, ARHGAP24, TOR1B, PRSS21, ETS1, PSMA3, MPZL1, SLCO3A1, FUCA1, KLF6, NOTCH1, FBXO39, LSMEM1, IFITM2, CCDC125, KLHDC8B, CTNNBIP1, PNRC1, B4GALT2, BCL2L14, TOM1, CIMAP1B, USP18, TLR4, NINJ1, MT1M, BLTP1, SLC37A4, TTL, PUS7, HIF1A, DUSP1, TGIF2, PPIL1, MGST2, TIFA, ETV3L, TMPRSS13, TNNT2, ZNF780A, MBNL3, F2RL3, SMYD5, CABLES1, HGF, FRMD4B, NLE1, TPD52, CR1L, FCER2, CRYBB1, SIK1, NR4A2, ZC3H8, IFRD1, PTPRJ, MC1R, SLC33A2, MAP10, AIRIM, DUS4L, SAV1, GBP3, DDX60L, HADH, MYO1D, KCTD7, CXCL13, SERPINA1, EFNA4, SLC1A2, CA12, RRP12, ANKRD22, ATP8B4, PNPLA8, NUP62, SLC7A8, ZNF813, MRFAP1L2, UBE2S, NFE2L2, WDR77, LONRF1, CARD16, TREX1, TMEM132A, C2CD4A, CAMK2A, IFI44, GRAMD2B, PAQR7, NECTIN2, MLXIPL, PSRC1, PMVK, RNF125, TNFRSF4, ATP13A3, SRSF5, PFN2, PLEKHN1, USP21, TP53INP2, CTNND2, LOC400499, S1PR1, KLHL28, PYCR3, SNAI3, MVD, KCNN1, RHBDF2, EPM2AIP1, FAM13A, ACHE, SAMD9L, S100P, NKG7, LAMA3, KCTD6, PLB1, ARHGAP9, AFF2, SERPINB9, MDK, GDPD3, CPOX, TVP23A, ADAR, TSLP, GSDME, DCUN1D3, RFXAP, HLA-B, ZSCAN2, ATF7IP2, GTPBP1, TAP2, SAMD9, ATP10A, REPS2, RUBCN, THAP11, CHMP5, CEP131, EPSTI1, MED15, PHETA1, FMNL3, ZHX2, PSMB8, GJA3, IRF7, KYNU, SHMT1, CXCL3, DNAJB4, SAMD1, SBNO2, C5orf15, PLK2, RASL11A, AOC2, IQCE, SP110, SLC43A2, CD69, TNFAIP2, ZNF345, FCGR2B, SPACA6, CD48, RITA1, G0S2, EBF1, RBKS, CAVIN4, SNX10, BCL11A, FABP4, SLC31A2, GIMAP7, ZBTB3, FAM216A, CLEC2D, ULK2, IFI44L, CD209, MAN2A2, AP3M2, PKD1L1, PCGF5, H2BC11, FOLR3, HRH1, PRADC1, SAMD14, BMAL2, SDS, USP12, DUSP7, RCN3, SCRN2, TMEM229B, CAVIN3, SLC25A19, NTHL1, SLC1A3, GCHFR, TRIB1, REEP4, IRF2, POPDC2, TBXAS1, FBXO6, URB2, RUNX1, POLR3H, SWSAP1, TMC8, F2RL1, APOBEC3A, CXCL8, ADAMTS10, UBE2J1, MLLT11, DHX58, HHEX, SPSB1, MAN1C1, ZMIZ2, BTN2A2, B3GNT7, RTL6, PRSS36, PIK3CD, KIAA0319L, NRP2, ARHGEF2, PARP11, DDX28, GATD1, RIN2, IL19, SMCO4, UBE2D1, HLA-DOB, CANT1, GRAMD4, PLCL1, COL18A1, ZFX, CLEC10A, RAB11FIP4, CAMK1G, ZNF500, LYL1, TRAF1, ZNF749, THAP3, JAML, PIK3AP1, C17orf107, ABTB2, EXOC3L1, PRRC2C, SRM, NOP16, IL36G, ZP3, OSBPL7, GNGT2, FJX1, PTP4A1, SAMD4B, SNX21, SPG11, CATSPER1, INKA2, SLC25A37, HAS1, TLR5, GJB2, RAP2B, WNT5B, NLRC4, ADISSP, TREM2, MN1, ZHX3, TIPE2, APOBEC3F, RARRES1, CLCF1, SLC26A9, NFIX, FBXW9, NCR1, TYSND1, HMOX1, BCL2A1, RCL1, RAB3D, ZNF703, POP5, ADORA2B, EDEM1, ACE, ARHGAP6, STRIP2, SOCS2, COXFA4L3, LRCH1, TNFSF9, SUSD6, BTG1, FOXC1, TREML4, CBL, HAGHL, CHIC2, FTH1, RHEBL1, IKBIP, DUSP2, ADORA2A, HLA-G, KIAA1958, TMEM201, TGFBR1, CCL19, SLC16A5, DRC10, RAD51C, ECE2, PAX5, RAB3IL1, RNF145, TNFSF10, SLC47A1, TNFRSF8, ALG3, TENT4A, MXD1, MECP2, IFI6, TDRD7, AARS2, CMPK2, TNFRSF9, OASL, GYPC, BCORL1, LCP2, MMP25, MEP1A, UGCG, RGCC, WTAP, TGFBR2, CMTM7, FBP1, SOCS1, SETD7, MAP2K3, EGR3, TIAM2, ZNF324B, C11orf21, ADAM15, MAS1, CERK, THEM6, PRXL2B, ABHD10, LZTS2, PLAUR, WNT5A, CITED4, DNAH17, PPFIA4, H1-10, CD1C, MTUS1, ACKR3, CCDC86, SYNGR1, PTPN2, FAH, RFTN1, KRT10, PKIG, C1S, SPHK1, RRS1, SIAH2, CLIC2, IL31RA, ASB13, EHF, SLC16A13, PPM1H, GRINA, IL15, UBXN11, CD40, ZFP64, LAD1, ADAMTS2, RGS12, HES4, HSPA2, LPCAT1, PAG1, CD244, B2M, RAB12, ANGPTL6, GSDMA, ANKH, SNCA, KBTBD6, CYP27B1, AK8, MMP19, UBL4A, LRRC8C, AASS, B4GALT5, AZU1, DLL4, NTNG2, PPARG, GBP5, ZNF789, PDE9A, CLU, ST6GALNAC4, SUMO4, SLC2A1, VARS1, ZDHHC9, PEX11A, C11orf96, CARMIL1, ZSWIM4, PHF11, MOB3C, CREB5, GEM, TMEM134, SGPP2, FERMT2, STK32C, EFNA5, PRDM1, NLRX1, OSGEP, BASP1, IL10, RGS14, CD55, SLC35B4, ST3GAL6, SPRY2, SH3PXD2B, ASIC1, HOMER3, MAP3K8, MPI, TMEM121B, TRPV4, CXCL2, N4BP2L1, SLC36A1, RPGRIP1, IFI27, ACAT2, DCAF4, APEX1, NR3C1, HEATR3, HS3ST3A1, ASRGL1, PPP1R3B, TRIM56, RSAD2, ACOT9, MEGF9, NR2F6, ST6GAL1, ELF4, ME1, KDM6B, DNAJB6, RASGRP1, MX1, CCNE2, KRT7, STX17, HCK, CREBRF, PBX4, BATF2, FOLR2, ARID5A, RHOH, NABP1, ATXN7L1, SNRNP25, IL23A, LIF, DLD, STARD13, ALG8, DUSP16, PPA1, BTN3A3, ZNG1B, PARP14, LY6E, S100A4, ALAS1, CAMK1, PARD6A, ZSCAN22, DMAC1, CD320, SQOR, TIMCC, SLC25A28, SIPA1L1, SULT1A1, TRIM21, SPATC1L, APOL2, MS4A6A, APOE, MAFF, SLFN5, HLA-A, ZBED3, SHB, HLA-E, ITGB8, CLEC6A, SERPINB1, AZIN2, SNX24, CCDC9B, C16orf54, KCNK6, FFAR3, RABGEF1, ERRFI1, ATF7IP, TLR3, NT5C3B, MFSD2A, DEXI, NSUN7, ANXA5, HEMK2, EBPL, ZNF260, PLEK, PLEKHG3, FAM186B, JUNB, MAT2A, RASSF4, LDHD, AZI2, TBC1D9, LRFN4, TPBGL, CD70, PILRA, GPD2, MVB12B, GLIPR1, MAP3K4, IL36RN
